Source: Rummagene, which extracts columns of genes from supplementary tables. Genes are given as human symbols even where the study used another organism, and not in the table's order.

Genes (13): CEACAM8, CD14, CD38, CD19, NCAM1, CD34, ANPEP, MME, CD58, CD24, CD22, PTPRC, FCGR3B
Column: v1.xml-TABLE_1-Antibody

Paper: PMC10735170
